Paper: PMC3947145
Source: Rummagene, which extracts columns of genes from supplementary tables. Genes are given as human symbols even where the study used another organism, and not in the table's order.

Column: v1.xml-Table_4-Gene
Genes (12): RAB5A, HERC3, GCNT1, WEE1, CHRNA6, MC3R, RPL31, TJP2, GCAT, GALR3, AOX1, OR1J1

Column: v1.xml-Table_5-Gene
Genes (7): ATP6V0A4, RPL31, WEE1, TJP2, OR1J1, RAB5A, PTGS1
